Gene lists read by software from the paper's tables and supplementary files (Rummagene). Names were converted to human gene symbols, whatever the organism studied; row order is not kept.

Genes (2167): AAAS, AAK1, AAMP, AARS1, AARSD1, AASDHPPT, ABCB7, ABCC1, ABCD3, ABCE1, ABCF1, ABCF2, ABHD10, ABHD13, ABHD14B, ABHD16A, ABHD17B, ABHD6, ABRACL, ACAA1, ACAA2, ACACA, ACAD8, ACAD9, ACADM, ACADVL, ACAP1, ACAT1, ACAT2, ACIN1, ACLY, ACO2, ACOT7, ACOX1, ACP1, ACSF3, ACSL3, ACSL4, ACSS1, ACTC1, ACTG1, ACTL6A, ACTN1, ACTN4, ACTR10, ACTR1A, ACTR2, ACTR3, ADA, ADAR, ADD1, ADD3, ADH5, ADK, ADNP, ADRM1, ADSL, ADSS2, AFG3L2, AGK, AGL, AGO1, AGO2, AGPS, AHCY, AHCYL1, AHSA1, AIFM1, AIMP1, AIMP2, AIP, AK2, AKAP8L, AKR1A1, AKR1B1, AKR1C3, AKR7A2, AKT1, AKT2, ALAD, ALB, ALDH16A1, ALDH18A1, ALDH5A1, ALDH9A1, ALDOA, ALDOC, ALG1, AMPD2, ANAPC1, ANAPC7, ANKFY1, ANKMY2, ANKRD28, ANKRD44, ANP32A, ANP32B, ANP32E, ANXA1, ANXA11, ANXA2, ANXA4, ANXA5, ANXA6, ANXA7, AP1G1, AP1S1, AP2A1, AP2A2, AP2B1, AP2M1, AP2S1, AP3D1, APBB1IP, APEH, APEX1, API5, APMAP, APOA1, APOBEC3D, APPL1, APRT, AQR, ARCN1, ARF3, ARF4, ARF5, ARFGAP2, ARFGAP3, ARFGEF1, ARHGAP25, ARHGDIA, ARHGDIB, ARHGEF1, ARHGEF2, ARHGEF6, ARID1A, ARID2, ARL6, ARL6IP1, ARMC6, ARPC1A, ARPC1B, ARPC2, ARPC3, ARPC4, ARPC5, ARRB2, ASF1A, ASH2L, ASMTL, ATAD2, ATAD3A, ATG101, ATG4B, ATIC, ATL3, ATOX1, ATP13A1, ATP1A1, ATP2A2, ATP2A3, ATP2B4, ATP2C1, ATP5F1A, ATP5F1B, ATP5F1C, ATP5MF, ATP5MK, ATP5PB, ATP5PD, ATP6V0A2, ATP6V0D1, ATP6V1A, ATP6V1B2, ATP6V1H, ATXN10, ATXN2L, AURKA, AURKB, B2M, BABAM1, BABAM2, BAG2, BANF1, BAZ1A, BAZ1B, BCAP31, BCAS2, BCKDHB, BCL11B, BCLAF1, BCS1L, BDH2, BLK, BLVRA, BMI1, BMP2K, BNIP1, BOP1, BPNT1, BRD2, BRD4, BRI3BP, BRIX1, BRSK2, BUB3, BUD31, BZW1, C12orf57, C1QBP, C3, C8orf33, CACYBP, CAD, CALR, CAMK1D, CAMK2G, CAMK4, CAMKK1, CAMKK2, CAND1, CANX, CAP1, CAPG, CAPN1, CAPNS1, CAPZA1, CAPZA2, CAPZB, CARD19, CARHSP1, CARM1, CARS1, CASP2, CASP3, CASP6, CASP7, CBFB, CBX3, CCAR1, CCAR2, CCDC25, CCT2, CCT3, CCT4, CCT5, CCT6A, CCT7, CCT8, CD3E, CDC123, CDC23, CDC27, CDC37, CDC40, CDC42, CDIPT, CDK1, CDK10, CDK12, CDK13, CDK16, CDK17, CDK18, CDK2, CDK4, CDK5, CDK6, CDK7, CDK8, CDK9, CDKL5, CELF1, CELF2, CENPV, CERS6, CES3, CFAP20, CFL1, CGGBP1, CHAF1A, CHAF1B, CHAMP1, CHCHD4, CHD1, CHD4, CHEK2, CHERP, CHI3L2, CHORDC1, CHUK, CHURC1, CIAO1, CIAPIN1, CILK1, CISD1, CISD2, CKAP5, CLIC1, CLIC4, CLK1, CLK2, CLK3, CLK4, CLPB, CLPP, CLPTM1, CLPTM1L, CLTA, CLTB, CLTC, CLUH, CMAS, CMPK1, CMPK2, CMTR1, CNBP, CNDP2, CNN2, CNOT1, CNOT10, CNOT2, CNP, COA7, COMT, COPA, COPB1, COPB2, COPE, COPG1, COPG2, COPS3, COPS4, COPS6, CORO1A, CORO1C, CORO7, COTL1, COX4I1, COX5B, CPNE1, CPNE3, CPSF1, CPSF2, CPSF6, CPT1A, CPT2, CRBN, CRIP1, CRIPT, CRLF3, CRYBG1, CRYZ, CS, CSDE1, CSE1L, CSK, CSN1S1, CSNK1A1, CSNK1E, CSNK1G1, CSNK2A1, CSNK2A2, CSNK2B, CSRP1, CSTB, CSTF1, CSTF3, CTBP1, CTNNBL1, CTPS1, CTR9, CTSA, CTSD, CUL2, CUL3, CUL4A, CUTC, CWF19L1, CXorf38, CYB5B, CYB5R1, CYB5R3, CYBC1, CYCS, CYFIP1, CYFIP2, CYRIB, CZIB, DAD1, DAP3, DARS1, DARS2, DAZAP1, DBN1, DBNL, DBR1, DCAF1, DCAF13, DCAF5, DCAF7, DCAKD, DCD, DCK, DCPH1, DCPS, DCTD, DCTN1, DCTN4, DCTN5, DCTN6, DCXR, DDAH2, DDB1, DDOST, DDX1, DDX17, DDX18, DDX19A, DDX21, DDX23, DDX27, DDX39A, DDX39B, DDX3X, DDX42, DDX46, DDX5, DDX50, DDX6, DECR1, DEF6, DEK, DENR, DERA, DERL1, DFFB, DGKA, DGKZ, DGLUCY, DHCR24, DHCR7, DHPS, DHRS1, DHRS4, DHRS7, DHX15, DHX16, DHX29, DHX30, DHX33, DHX36, DHX37, DHX40, DHX9, DIAPH1, DIMT1, DIP2B, DIS3, DKC1, DLD, DMAC2, DMXL2, DNAAF10, DNAAF5, DNAJA1, DNAJA2, DNAJB1, DNAJC11, DNAJC13, DNAJC19, DNAJC7, DNAJC9, DNM2, DNMT1, DNMT3A, DNPEP, DNTT, DOCK10, DOCK11, DOCK2, DPAGT1, DPF2, DPM3, DPP3, DPYSL2, DRAP1, DRG1, DRG2, DSC1, DSG1, DSP, DSTN, DSTYK, DTL, DTYMK, DUS3L, DUT, DYNC1H1, DYNC1I2, DYNLL1, DYNLL2, DYNLT1, DYRK1A, ECH1, ECHS1, ECI2, EDC3, EDC4, EED, EEF1A1, EEF1B2, EEF1D, EEF1E1, EEF1G, EEF2, EEFSEC, EFL1, EFTUD2, EHD1, EHMT2, EIF1, EIF1AX, EIF2A, EIF2AK2, EIF2AK4, EIF2B1, EIF2B2, EIF2B3, EIF2B4, EIF2B5, EIF2S1, EIF2S2, EIF2S3, EIF3A, EIF3B, EIF3C, EIF3D, EIF3E, EIF3F, EIF3H, EIF3I, EIF3J, EIF3K, EIF3L, EIF3M, EIF4A1, EIF4A2, EIF4A3, EIF4E, EIF4G1, EIF4G2, EIF5, EIF5A, EIF5B, EIF6, EIPR1, ELAC2, ELAVL1, ELMO1, ELOB, ELOC, ELOVL5, ELP1, ELP2, EMC4, EMC8, EMG1, EML2, EML3, EMP3, ENDOD1, ENO1, ENOPH1, EPB41, EPHX2, EPRS1, ERAP1, ERAP2, ERG28, ERGIC1, ERH, ERI3, ERO1A, ERP29, ESD, ESYT1, ESYT2, ETF1, ETFA, ETFB, ETFDH, ETHE1, ETNK1, EXOC1, EXOC5, EXOSC1, EXOSC10, EXOSC2, EXOSC4, EXOSC5, EXOSC6, EXOSC7, EXOSC8, EXOSC9, EZH2, EZR, FABP5, FADS2, FAF2, FAH, FAHD1, FAHD2A, FAM120A, FAM76A, FAM76B, FANCD2, FANCI, FARS2, FARSA, FARSB, FASN, FASTKD2, FASTKD4, FBL, FBXO3, FCF1, FDFT1, FDPS, FDXR, FECH, FEN1, FER, FERMT3, FH, FHIP2A, FHL1, FHL2, FIBP, FKBP1A, FKBP3, FKBP4, FKBP5, FKBP8, FLAD1, FLG, FLG2, FLII, FLNA, FLNB, FMNL1, FN3KRP, FNBP1, FNTB, FRG1, FRYL, FTO, FUBP1, FUBP3, FUS, FXR1, FYB1, G3BP1, G3BP2, G6PD, GABARAPL2, GABPA, GAK, GALE, GALK1, GALNT2, GANAB, GAPDH, GAPVD1, GAR1, GART, GAS2, GATD3, GBE1, GBF1, GBP1, GCDH, GCLC, GCN1, GDI1, GDI2, GEMIN4, GEMIN5, GET3, GFM1, GFPT1, GGCT, GGH, GHITM, GIMAP1, GIMAP4, GIMAP5, GIT2, GLE1, GLIPR2, GLOD4, GLRX, GLRX3, GLRX5, GLS, GLUD1, GLUL, GLYR1, GMDS, GMFG, GMPPB, GMPS, GNAI2, GNAQ, GNAS, GNB1, GNB1L, GNB2, GNE, GNL1, GNL3, GNPDA1, GNPNAT1, GOT2, GPATCH8, GPHN, GPI, GPS1, GRAMD4, GRB2, GRHPR, GRK2, GRK3, GRPEL1, GRWD1, GSK3A, GSK3B, GSPT1, GSR, GSTK1, GSTM1, GSTM3, GSTO1, GSTP1, GSTZ1, GTF2A2, GTF2I, GTF3A, GTF3C1, GTF3C3, GTF3C4, GTF3C5, GTPBP1, GTPBP4, H1-2, H1-3, H1-4, H1-5, H2AX, H2AZ1, H2BC13, HACD2, HACD3, HACL1, HACL2, HADH, HADHA, HADHB, HAGH, HARS1, HARS2, HAT1, HCFC1, HDAC1, HDAC2, HDAC3, HDDC2, HDGF, HDGFL2, HDHD3, HDHD5, HEATR1, HELLS, HERC5, HIBADH, HIBCH, HIKESHI, HINT1, HK1, HK2, HLA-A, HM13, HMBS, HMCES, HMGA1, HMGB1, HMGB2, HNRNPA0, HNRNPA1, HNRNPA2B1, HNRNPA3, HNRNPAB, HNRNPC, HNRNPD, HNRNPDL, HNRNPF, HNRNPH1, HNRNPH2, HNRNPH3, HNRNPK, HNRNPL, HNRNPLL, HNRNPM, HNRNPR, HNRNPU, HNRNPUL1, HNRNPUL2, HP1BP3, HPF1, HPRT1, HSD17B10, HSD17B11, HSD17B12, HSD17B4, HSDL1, HSP90AA1, HSP90AB1, HSP90B1, HSPA14, HSPA1A, HSPA4, HSPA4L, HSPA5, HSPA8, HSPA9, HSPBP1, HSPD1, HSPE1, HSPH1, HTT, HUWE1, HYOU1, IAH1, IARS1, IARS2, ICMT, IDE, IDH1, IDH2, IDH3A, IDH3B, IDI1, IFI16, IGF2BP1, IGF2BP3, IKBKB, IKBKE, IKZF1, IKZF2, ILF2, ILF3, ILKAP, IMMT, IMPA1, IMPDH1, IMPDH2, INPP4A, INPP5B, INTS11, INTS13, INTS14, INTS2, INTS5, INTS9, IPO4, IPO5, IPO7, IPO9, IRAK1, IRAK4, IRF2BP1, IRF2BP2, ISOC1, ITK, ITPA, ITPR2, IVD, JUP, KARS1, KAT7, KCNAB2, KDELR1, KDM1A, KDM2A, KDSR, KHDRBS1, KHSRP, KIF2A, KIF2C, KIF5B, KLHDC4, KPLCE, KPNA2, KPNB1, KPRP, KRT1, KRT10, KRT13, KRT14, KRT16, KRT17, KRT2, KRT31, KRT36, KRT4, KRT5, KRT6A, KRT6B, KRT77, KRT78, KRT83, KRT9, KYAT3, L2HGDH, LAMTOR2, LAMTOR5, LANCL1, LANCL2, LAP3, LARP1, LARS1, LARS2, LASP1, LATS1, LBR, LCK, LCMT1, LCP1, LDAH, LDHA, LDHB, LETM1, LGALS1, LGALS9, LIG1, LIG3, LIG4, LIMD2, LIMK1, LIMK2, LIMS1, LMAN2, LMNB1, LMNB2, LNPEP, LOC102724594, LONP1, LPCAT3, LPP, LPXN, LRBA, LRPPRC, LRRC47, LRRC59, LRRFIP1, LRWD1, LSM12, LSM2, LSM4, LSM7, LSS, LTA4H, LUC7L2, LUC7L3, LYPLA1, LYPLA2, LYPLAL1, MACROD1, MACROH2A1, MAD2L1, MAEA, MAGOHB, MAGT1, MAIP1, MAP1A, MAP2K1, MAP2K2, MAP2K3, MAP2K5, MAP3K4, MAP3K7, MAP4K1, MAP4K2, MAP4K4, MAP4K5, MAPK1, MAPK12, MAPK14, MAPK3, MAPK8, MAPK9, MAPKAPK2, MAPKAPK3, MAPRE1, MAPRE2, MARK2, MAST3, MAST4, MASTL, MAT1A, MAT2A, MAT2B, MATR3, MBD1, MBNL1, MBOAT7, MCCC2, MCM2, MCM3, MCM4, MCM5, MCM6, MCM7, MCMBP, MCTS1, MDC1, MDH1, MDH2, MDN1, ME2, MECR, MED16, MED20, MED23, MED6, MEMO1, METAP1, METTL14, METTL26, METTL3, METTL5, MGLL, MGST3, MICOS13, MIF, MIS18A, MKI67, MKLN1, MKRN2, MLEC, MMS19, MOB4, MOGS, MORF4L1, MOV10, MPHOSPH8, MPI, MPST, MPV17, MRM1, MRPL14, MRPL32, MRPL35, MRPL37, MRPL46, MRPL53, MRPS11, MRPS12, MRPS16, MRPS2, MRPS21, MRPS24, MRPS27, MRPS35, MRPS5, MRPS9, MSI2, MSN, MSTO1, MT-ATP6, MT-CO2, MTA1, MTA2, MTA3, MTCH1, MTCH2, MTHFD1, MTHFD1L, MTHFD2, MTMR6, MTOR, MTPAP, MTPN, MTREX, MTX1, MYBBP1A, MYG1, MYH10, MYH9, MYL6, MYO18A, MYO1B, MYO1G, MYO7B, NAA10, NAA15, NAA35, NAA40, NAA50, NAE1, NAGK, NAMPT, NANS, NAP1L1, NAP1L4, NAPA, NAPG, NARS1, NARS2, NASP, NAT10, NAXD, NAXE, NBAS, NCAPD2, NCAPD3, NCAPG, NCAPH, NCBP1, NCBP2, NCKAP1L, NDRG1, NDRG3, NDUFA10, NDUFAB1, NDUFB10, NDUFB4, NDUFB9, NDUFS2, NDUFS3, NDUFS6, NDUFS7, NDUFV1, NEDD1, NEK1, NEK2, NEK3, NEK7, NEK9, NELFB, NFKB1, NFX1, NFXL1, NGLY1, NHERF1, NHP2, NIF3L1, NIP7, NIPSNAP1, NIPSNAP2, NISCH, NIT1, NIT2, NKRF, NMD3, NME2, NME7, NMT1, NNT, NOAZFP, NOC2L, NOL10, NOL11, NOLC1, NONO, NOP14, NOP2, NOP56, NOP58, NOSIP, NPEPPS, NPLOC4, NPM1, NRDC, NSD2, NSDHL, NSF, NSMCE2, NSUN2, NSUN5, NT5C2, NT5C3B, NT5DC1, NT5DC2, NTPCR, NUCLEOLIN, NUDC, NUDCD1, NUDCD2, NUDT1, NUDT2, NUDT21, NUDT8, NUMA1, NUP107, NUP155, NUP160, NUP188, NUP205, NUP210, NUP214, NUP43, NUP50, NUP54, NUP85, NUP88, NUP93, NUP98, NUTF2, NXF1, OARD1, OAS3, OCIAD2, OGDH, OGFOD1, OLA1, ORC3, ORC4, ORC5, ORMDL2, OSBP, OSBPL3, OSBPL8, OSBPL9, OSGEP, OXCT1, OXSR1, P4HB, PA2G4, PAAF1, PABPC1, PABPC4, PABPN1, PAFAH1B1, PAFAH1B3, PAFAH2, PAICS, PAK1, PAK1IP1, PAK2, PANK4, PAPOLA, PAPSS1, PARG, PARK7, PARL, PARP1, PARP16, PAXIP1, PBK, PBRM1, PC, PCBP1, PCBP2, PCID2, PCIF1, PCMT1, PCNA, PCYT2, PDCD11, PDCD2L, PDCD5, PDCD6IP, PDE12, PDHA1, PDHB, PDIA3, PDIA4, PDIA5, PDIA6, PDIK1L, PDLIM1, PDPR, PDS5A, PDS5B, PDXP, PEBP1, PES1, PEX11B, PFAS, PFDN2, PFDN5, PFKL, PFKP, PFN1, PGAM1, PGAM5, PGAP1, PGD, PGGT1B, PGK1, PGLS, PGM1, PGM2, PGM2L1, PGP, PHB1, PHB2, PHC2, PHF5A, PHF6, PHGDH, PHIP, PHKG2, PHPT1, PIGU, PIH1D1, PIK3C3, PIK3CD, PIK3R4, PIN1, PIN4, PIP4K2A, PITPNA, PITPNB, PITPNC1, PITRM1, PKM, PKN1, PLAA, PLCG1, PLGRKT, PLK4, PLPBP, PLRG1, PM20D2, PML, PMM2, PMPCA, PMPCB, PNKP, PNN, PNP, PNPLA6, PNPT1, POC1A, POGZ, POLA1, POLB, POLD1, POLD2, POLDIP3, POLR1A, POLR2A, POLR2B, POLR2G, POLR2I, POLR2L, POLR3A, POLRMT, POMP, POP1, POP4, POP5, POR, PPA1, PPA2, PPAN, PPAT, PPIA, PPIB, PPID, PPIE, PPIF, PPIG, PPIH, PPIL1, PPIL2, PPM1A, PPM1G, PPME1, PPP1CA, PPP1CB, PPP1R8, PPP2CA, PPP2R1A, PPP2R1B, PPP2R2A, PPP2R5D, PPP3CC, PPP4C, PPP5C, PPP6C, PPP6R3, PPWD1, PRDX1, PRDX2, PRDX3, PRDX5, PRDX6, PREB, PREP, PREPL, PRKAA1, PRKAB1, PRKACA, PRKAG1, PRKAR1A, PRKCA, PRKCB, PRKCQ, PRKDC, PRKRA, PRMT1, PRMT5, PRMT7, PRPF19, PRPF38A, PRPF4, PRPF6, PRPF8, PRPS1, PRPS2, PRPSAP2, PSAT1, PSIP1, PSMA1, PSMA2, PSMA3, PSMA4, PSMA5, PSMA6, PSMA7, PSMB1, PSMB10, PSMB2, PSMB3, PSMB4, PSMB5, PSMB6, PSMB7, PSMB8, PSMB9, PSMC1, PSMC2, PSMC3, PSMC4, PSMC5, PSMC6, PSMD1, PSMD10, PSMD11, PSMD12, PSMD13, PSMD14, PSMD2, PSMD3, PSMD4, PSMD6, PSMD7, PSMD8, PSMD9, PSME1, PSME2, PSMG1, PSMG2, PSMG3, PTBP1, PTCD3, PTDSS1, PTER, PTGES3, PTGR2, PTK2B, PTMA, PTPA, PTPN1, PTPN11, PTPN6, PTPRC, PTPRK, PTRH2, PUM1, PUM3, PWP1, PWP2, PXMP2, PYCR1, PYCR2, PYGB, QNG1, QTRT1, QTRT2, RAB10, RAB11B, RAB14, RAB1A, RAB1B, RAB21, RAB35, RAB3GAP1, RAB3GAP2, RAB7A, RAB8A, RABEPK, RABGGTA, RABGGTB, RAC1, RAC2, RACK1, RAE1, RAF1, RALY, RAN, RANBP1, RANBP2, RANGAP1, RAP1B, RAP1GDS1, RARS1, RASA2, RB1, RBBP4, RBBP5, RBBP6, RBBP7, RBM12, RBM14, RBM17, RBM22, RBM25, RBM39, RBM4, RBM8A, RBMX, RBPJ, RBX1, RCC1, RCC2, RCL1, RCSD1, RDH11, RECQL, RER1, REXO4, RFC3, RFC4, RFC5, RHOA, RHOF, RHOG, RHOT1, RHOT2, RIGI, RING1, RIPK1, RNASEH2A, RNASEH2B, RNASEH2C, RNF114, RNF20, RNF213, RNF5, RNH1, RNMT, RNPEP, RNPS1, RO60, ROCK1, RP2, RPA1, RPA3, RPE, RPIA, RPL10, RPL10A, RPL11, RPL12, RPL13, RPL13A, RPL14, RPL15, RPL17, RPL18, RPL18A, RPL19, RPL21, RPL22, RPL23, RPL23A, RPL24, RPL26, RPL27, RPL27A, RPL28, RPL29, RPL3, RPL30, RPL31, RPL32, RPL34, RPL35A, RPL36, RPL37, RPL37A, RPL38, RPL4, RPL5, RPL6, RPL7, RPL7A, RPL8, RPLP0, RPLP1, RPN1, RPN2, RPP30, RPP40, RPS10, RPS11, RPS12, RPS13, RPS14, RPS15A, RPS16, RPS17, RPS18, RPS19, RPS2, RPS20, RPS21, RPS23, RPS25, RPS26, RPS27A, RPS28, RPS29, RPS3, RPS3A, RPS4X, RPS5, RPS6, RPS6KA1, RPS6KA3, RPS6KA4, RPS6KA5, RPS7, RPS8, RPS9, RPSA, RRBP1, RRM1, RRM2, RRP12, RRP1B, RRP9, RSL1D1, RTCA, RTCB, RTF2, RTN3, RTN4, RTN4IP1, RTRAF, RUVBL1, RUVBL2, S100A4, S100A9, SACM1L, SAE1, SAFB, SAMD9, SAMM50, SAP18, SAR1A, SARS2, SART3, SATB1, SCAF1, SCAI, SCCPDH, SCP2, SCRN1, SCRN2, SDCBP, SDHA, SDHC, SDHD, SDR39U1, SEC11A, SEC13, SEC22B, SEC23A, SEC23B, SEC23IP, SEC24B, SEC24C, SEC24D, SEC31A, SEC61A1, SEC62, SEC63, SEH1L, SEPHS1, SEPTIN1, SEPTIN6, SEPTIN7, SEPTIN9, SERBP1, SERPINA1, SET, SF1, SF3A1, SF3A2, SF3A3, SF3B1, SF3B2, SF3B3, SF3B4, SF3B5, SF3B6, SFPQ, SFXN1, SGK3, SGPL1, SGTA, SH2D1A, SH3BGRL3, SHMT1, SHMT2, SKIC3, SKIC8, SKP1, SLC16A1, SLC16A3, SLC25A1, SLC25A10, SLC25A11, SLC25A14, SLC25A17, SLC25A20, SLC25A22, SLC25A3, SLC25A30, SLC25A32, SLC25A35, SLC25A4, SLC25A44, SLC25A5, SLC25A6, SLC35A1, SLC3A2, SLC66A2, SLFN5, SLIRP, SLK, SMAD2, SMAD4, SMARCA4, SMARCA5, SMARCB1, SMARCC1, SMARCC2, SMARCD1, SMARCE1, SMC1A, SMC2, SMC3, SMC4, SMC5, SMC6, SMCHD1, SMG8, SMPD4, SMS, SMU1, SMYD3, SMYD5, SND1, SNRNP200, SNRNP40, SNRNP70, SNRPA1, SNRPB, SNRPC, SNRPD2, SNRPD3, SNU13, SNUPN, SNX6, SOAT1, SOD1, SON, SORD, SPCS2, SPIN1, SPR, SPRR2A, SPTAN1, SPTBN1, SPTLC1, SPTLC2, SRC, SRI, SRM, SRP14, SRP19, SRP54, SRP68, SRP72, SRP9, SRPK1, SRPK2, SRPRB, SRRM1, SRRM2, SRRT, SRSF1, SRSF10, SRSF11, SRSF2, SRSF3, SRSF4, SRSF5, SRSF6, SRSF7, SRSF9, SSB, SSRP1, ST13, STAG2, STAM, STAMBP, STAT1, STAT3, STAT5B, STAT6, STAU1, STIP1, STK10, STK11, STK24, STK25, STK26, STK3, STK33, STK35, STK36, STK38, STK38L, STK39, STK4, STMN1, STOML2, STRAP, STRBP, STT3A, STT3B, STXBP1, STXBP2, STXBP3, SUB1, SUCLA2, SUCLG1, SUCLG2, SUGT1, SUMO1, SUMO2, SUPT16H, SUPT4H1, SUPV3L1, SURF2, SURF4, SUZ12, SWAP70, SYNCRIP, SYNE2, SYVN1, TAF15, TAGLN2, TALDO1, TAOK1, TAOK2, TAOK3, TAP2, TARDBP, TARS1, TASOR, TATDN1, TBC1D1, TBCA, TBCB, TBCD, TBCE, TBK1, TBL1XR1, TBL2, TBL3, TCEA1, TCERG1, TCOF1, TCP1, TECR, TEX30, TFAM, TFG, THAP11, THAP12, THEM6, THNSL1, THOC1, THOC2, THOC3, THOC5, THOC6, THOP1, THRAP3, THUMPD1, THUMPD3, THYN1, TIA1, TIAL1, TIGAR, TIMCC, TIMM23, TIMM50, TIPRL, TK2, TKT, TLE3, TLK1, TLK2, TLN1, TM9SF2, TM9SF3, TMCO1, TMED10, TMED2, TMED7, TMED8, TMEM109, TMEM11, TMEM135, TMEM14C, TMEM205, TMEM214, TMEM263, TMEM33, TMEM41A, TMPO, TMPPE, TMSB10, TMSB4X, TMX1, TMX2, TNPO1, TNPO2, TNPO3, TOMM34, TOMM40, TOMM70, TOP1, TOP2A, TOP2B, TPI1, TPM3, TPM4, TPMT, TPP2, TPR, TPT1, TRA2B, TRAF3IP3, TRAF5, TRAF6, TRAM1, TRAP1, TRAPPC11, TRIM21, TRIM25, TRIM28, TRIM56, TRIP13, TRMT1, TRMT10C, TRMT112, TRMT1L, TRMT6, TRRAP, TSFM, TSG101, TSLIG3B, TSR1, TTC1, TTC39C, TTLL12, TUBA1B, TUBA1C, TUBB, TUBB4B, TUBG1, TUBGCP2, TUFM, TUSC3, TWF2, TXN, TXNDC17, TXNDC5, TXNL1, TXNL4A, TXNRD1, TYMS, TYW3, U2AF2, U2SURP, UAP1, UBA1, UBA2, UBA3, UBA5, UBA6, UBAP2L, UBASH3B, UBE2D2, UBE2I, UBE2L3, UBE2M, UBE2O, UBE2V1, UBE2V2, UBE3A, UBE4A, UBE4B, UBL5, UBR1, UBR2, UBR4, UBR5, UBR7, UBTF, UCHL3, UCHL5, UFC1, UGDH, UHRF1, ULK3, UMPS, UNC13D, UPF1, UPF2, UQCC1, UQCRC1, UQCRC2, UQCRH, URB1, URB2, UROD, USO1, USP10, USP11, USP13, USP14, USP15, USP22, USP3, USP39, USP48, USP5, USP7, UTP11, UTP15, UTP18, UTP20, UTP23, UTP4, VAPA, VAPB, VARS1, VARS2, VASP, VAT1, VAV1, VAV3, VBP1, VCP, VCPIP1, VDAC1, VDAC2, VDAC3, VIM, VPS11, VPS13C, VPS26C, VPS28, VPS29, VPS33B, VPS35, VPS39, VPS4A, VPS4B, VRK1, VTA1, VWA8, WARS1, WASF2, WDFY1, WDHD1, WDR1, WDR11, WDR12, WDR3, WDR36, WDR43, WDR45B, WDR48, WDR5, WDR62, WDR7, WDR74, WDR75, WDR77, WDR82, WDR89, XPC, XPNPEP1, XPO1, XPO5, XPO7, XPOT, XRCC1, XRCC5, XRCC6, XRN1, XRN2, XYLB, YARS1, YBX1, YES1, YKT6, YWHAB, YWHAE, YWHAG, YWHAH, YWHAQ, YWHAZ, ZAP70, ZC3H11A, ZC3H14, ZC3H15, ZC3H7A, ZC3HAV1, ZC3HAV1L, ZC3HC1, ZFR, ZMPSTE24, ZMYM2, ZMYM3, ZMYM4, ZMYND11, ZNF207, ZNF451, ZNF512, ZNF598, ZRANB2, ZW10, ZYX
Column: mmc4.xlsx-Time_titration_n2-gene_name

Paper: PMC12076712 (part 10 of 13)
